Source: Rummagene, which extracts columns of genes from supplementary tables. Genes are given as human symbols even where the study used another organism, and not in the table's order.

Genes (22): ADAMTS6, JUNB, NEDD4L, ZFP36L1, FOXL2, FADD, RIOX1, MYC, IL7R, PHF13, SOX4, SIK1, SEMA4C, POLR1C, SNAI2, TGIF1, KCTD12, H1-1, JAG1, FANCF, RASSF1, NOG
Column: pone.0109435.s002.doc-0-Gene_Symbol
Caption: biosciences (Qiagen, Hilden, Germany) and all primers references are presented in Table S1 in **File S1**  Supporting tables. Table S1, List of primer used for RT-qPCR experiment designed from SA bioscience. Table S2, List of the 789 diffentially expressed probes obtained from t-test with BH correction between EXPO and Sham (up: Expo>sham). Table S3, List of the 166 diffentially expressed probes obtained from t-test with BH correction between EXPO and HSC (up: EXPO> HSC).(DOC)  Click here for additional data file

Genes (588): REP15, LMO2, AMER1, TEDC1, THBD, SESN3, N4BP2L2, RSRP1, AHSA1, RGS14, H1-4, TRIM65, MBD4, TRIM52, L1TD1, KIF23, DNAJB2, CXorf38, HAS3, C19orf25, KIF20B, JMJD4, TAB1, KIF18A, ATG5, RSL1D1, GPBP1, ZNF296, NAALADL2, CCDC8, SC5D, FASTKD3, GPRIN1, LEO1, CHM, NAGS, RBM12, NACC2, C1orf52, MARCHF7, CUZD1, TANGO6, RCOR3, FZD5, KIF13A, CDADC1, SPINDOC, HSPA1A, ICOSLG, TRMT6, PAGR1, FST, ADM, NAA30, LTV1, FNBP4, DIDO1, ZNF813, ZNF354B, RAI1, MCL1, IL17RA, THAP3, DLC1, IFIT5, METTL15, AFAP1, CPT2, DNAJA4, DYNC2I1, NEK3, ZBTB1, USP36, CTU1, SIX4, APBB3, FIBCD1, PAN2, PPARGC1B, TIPIN, SCAF8, ZHX2, HSPA4L, KLHL22, DOP1A, XAF1, ALS2, SPR, PCDH7, CTDP1, UFSP1, PNRC2, ZMYM5, YAE1, SLC25A12, TECPR2, UBB, SPOCK2, PGAP4, PRMT6, ZNF628, MC1R, HSPH1, UBOX5, ESRP1, PLEKHN1, FAM89A, FAM120C, SNX21, HSD17B7, HSPB1, PLAA, CITED4, JMJD6, SULT1A4, ZFAND2A, FAM110C, USP25, MAP7D3, TNS4, ATRIP, PDLIM4, GON4L, MFAP3, CHRNA5, INCENP, PTP4A1, JADE2, C2orf42, AUNIP, USP46, RPP38, TDG, ZBTB47, TOP3B, BANP, IRX3, ZNF784, KLHL28, ACVR1, CLK4, TMEM102, FKBPL, PURA, RUNDC1, RNF31, OSR2, SIRT4, SLC25A28, CACYBP, ACTL10, TFRC, PHLPP2, PALB2, MED13L, DDX28, POLR3C, VPS33B, RTF1, HSPA1L, BCL6, OPA3, SAMTOR, PML, CABYR, ZC3H3, NFAT5, KLHL25, GPX8, S1PR5, TSHZ1, DNAJB6, KCNE5, PAG1, COL1A1, RDH13, TPP1, CDK12, DHX32, CYB5D1, BDKRB2, IMP3, STIP1, USP35, SLC2A1, TRIB1, BEGAIN, SNAPC4, FAM76A, UQCRB, GSTA2, CD300A, ZNF200, FJX1, BMP2K, SLC5A3, RRM2, EVC2, ZNRF3, SLC1A3, ZSCAN32, CREBBP, LEAP2, TLCD3A, CD58, OASL, FCHO2, C9orf40, ARMC8, CCDC117, APOL2, ARHGEF4, MBLAC2, CACFD1, ERF, HES2, E4F1, PAK6, CYREN, RAB30, ZNF701, TPGS1, WDCP, THAP2, CBX2, GPRASP3, ARRDC4, GADD45B, LIAT1, TBPL1, RPS6KB1, WDFY3, ZNF397, WDR6, DLX1, LYSMD4, SON, SPRTN, DOLK, TIGD5, TTC36, TBX3, HSPA1B, HYAL2, TMEM217, TXNIP, ERCC6L, NAA16, LIPT2, SETD6, MACC1, EGFL8, ZNF174, TWIST2, MXD1, BDKRB1, HEATR6, PAIP1, CKS2, CASKIN2, ABTB2, NOD1, DNAJB1, CFAP53, GNG8, CKAP2L, EDRF1, TBC1D10A, DCAF4, MICB, RASSF7, CHMP6, SACK1C, SREBF1, CLMP, TCP1, METAP2, RBM43, GCLC, DNAJB4, PGF, SLC30A1, MYO10, ANTXR2, WNT6, PCF11, ATF7IP2, ACKR3, GUCA1B, ZBED8, SFT2D3, PMM2, DMD, TTBK2, ZGPAT, RIGI, OAS2, ABHD3, CHST7, C17orf67, HROB, FADD, UNK, SIN3A, TIMM13, ZNF169, SUV39H1, ACSL3, EREG, NT5DC3, CIRBP, THAP10, RAB17, HOXA3, DNAJA1, SERPINH1, MBOAT2, DUSP10, DKK1, PER1, PLEKHA8, CAP2, SLC5A12, CARD10, SEC31B, RNF139, LRRC3, C8G, SYNCRIP, GABRE, ABL2, ZGLP1, USP18, ARVCF, CDKL1, CCNL2, CFLAR, SELPLG, TBC1D25, KDF1, TRIM26, DUSP11, DBR1, STRIP1, APOL4, TRAF4, LAT2, LPAR6, TMCC1, PTGES3, FKBP4, BTBD7, H2BC18, HSPE1, IGIP, PRELID3A, KCNJ14, UCN, PLD6, AOC3, ZNF652, PLEKHG5, ZNF761, RND3, ZNF579, SLC25A32, TRIM6, C8orf58, SRSF6, TRIML2, IL22RA1, PMAIP1, ATG16L2, RPS29, IFIT1, RPL28, CLK1, IFFO1, KHDC4, HELZ2, PEA15, LPAR5, JMJD1C, AHCTF1, ZNFX1, ETNK1, ITGB1BP1, GCNA, BCCIP, ARHGAP5, ADCY7, COG8, RAPH1, METTL25, SRSF5, B3GNT2, TAF8, HSP90AB1, ATXN7L1, KRABD3, PYCR3, STX3, CLBA1, RIC1, TYW3, EPHA4, MYBL1, ESRP2, PHLDA1, ASB13, EFCAB7, CHORDC1, CCNJ, WDR91, SRSF10, RAD18, DCAF16, PDP1, HSPD1, ZNF451, HERC4, CSRP2, MAPK6, CFL2, HSP90AA1, GLS, WDR73, ZNF414, RTN4IP1, SLC19A1, ZNF765, COG2, SH3KBP1, PRPF38B, SPATA2L, TMCC3, PTPN3, N4BP1, HSPA8, ZBTB7B, ID3, HPDL, TRMT10A, ZNF107, TMEM161B, SUOX, FAM167A, P4HA1, MBNL2, ATP2C1, PABPC4L, JADE1, ING3, SERPINC1, MID1, GCNT1, LENG9, FBXL12, TSKS, LMAN2L, TRPV1, POC5, RAG1, ZSCAN9, DCAF15, DEDD2, NUDT4, CPNE8, NUDT18, TOE1, DDX20, P4HA2, HES1, PRICKLE2, RLIM, PLEKHA6, OFD1, NMD3, WNT5B, RIMKLB, USP53, FAM180B, SCO2, PYM1, MFSD2A, DLK2, MRPL18, B3GNT8, RTKN, TREX1, IRF2BP2, DOK3, SHPK, MPP3, E2F7, CDKL3, UVRAG, UBFD1, CD2BP2, ESS2, MKKS, GGNBP2, ARMCX5, ZNF10, ZNF512B, NOCT, EXOSC9, ANKRD16, MRTFB, ZBTB42, EPG5, PEX11B, BAG3, MCPH1, CEP72, OTX1, KCTD10, EEF2KMT, PLAC8L1, COX19, PHC2, METTL1, RNF126, CDCA4, CENPC, TRMT5, NTN4, ANKRD37, FASTKD2, DNMT3B, ZCCHC14, PARD6G, ITGA10, BORA, YIF1B, ADRA2C, SNRNP35, ZNF862, RBBP8, CLU, CEP19, SPEN, C17orf58, ADPRS, MITF, IREB2, ASB7, AMACR, ADAMTS6, STARD5, EIF2AK3, HRH1, PWP2, TRIM13, CAMTA2, ZNF365, DDX42, CTSE, CDK9, TSKU, ZNF658, BAIAP2, PDE4DIP, ENGASE, ZNF837, PLCXD2, ZNF346, RTL8B, KCNJ2, ZDHHC11, PTHLH, ZNF202, OGFR, GJB2, NEDD4L, TUBGCP5, GTPBP2, EFNA4, ITCH, HDAC2, ITGA7, CPT1B, ARHGAP25, SNAP23, GSDMB, C3orf52, C6orf47, EME2
Column: pone.0109435.s002.doc-1-GeneSymbol

Genes (33): POLR1C, ZNF551, ZNF595, RASL11B, FADD, ZNF71, H1-1, SIK1, MYC, H1-5, JUNB, TMEM131L, PHF13, SNAI2, ZNF160, TIGD2, THBD, IRF2BP2, FOXL2, ZNF232, ZNF182, NOG, IL7R, RIN2, SEMA4C, CCDC174, RIOX1, ADAMTS6, SEMA7A, ENC1, FANCF, ZFP36L1, TRMT5
Column: pone.0109435.s002.doc-2-Gene_Symbol

Genes (63): AEN, MT1G, ZNF329, ZFP36L2, KLF10, FANCF, POLR1C, KANSL2, ZBTB48, CHAMP1, CTU1, SOX9, MIDN, RNASEH2C, ZNF319, NEDD4L, RRS1, PPP1R8, BLOC1S4, CHST15, PLEKHG3, H2AC20, ZNF503, MARCKS, ITPKC, ITPRIPL2, TGIF1, PNRC1, ADAMTS6, PDP2, HOXA6, PDLIM4, SOX4, RASSF1, METTL21A, KCNJ15, SCAF8, OXSM, CCDC174, JRKL, SNAPC4, ZNF324B, RPP38, JAG1, ZNF8, PDE4DIP, ZBTB14, SNRNP35, BRD1, DDX20, H3C15, HDAC2, ALKBH4, SPSB1, COA7, PPP1R3D, EIF4ENIF1, ZNF562, IRX3, MED7, ZNF668, PMEPA1, FOXL1
Column: pone.0109435.s002.doc-3-Gene_Symbol

Genes (23): COIL, ZNF784, SERTAD3, KCTD12, MIS12, ZNF697, ZNF687, UBASH3B, MGA, ZNF22, PPID, ZNF133, PDP1, PLEKHG3, PADI1, MAP3K1, CEBPZ, CDC50A, ZFP1, ZNF148, FAM217B, FAM120C, MFNG
Column: pone.0109435.s002.doc-4-Gene_Symbol

Genes (13): NFIL3, LRIG3, SOWAHC, CDCA4, TFRC, H1-4, TYW2, ZNF75A, ZCCHC8, C12orf60, MRM1, H2AC17, H4C4
Column: pone.0109435.s002.doc-5-Gene_Symbol

Genes (9): LIN7B, NECTIN4, TGM1, CLK1, CFAP53, DNAJC24, SIPA1L2, OSR2, LYPD6B
Column: pone.0109435.s002.doc-6-Gene_Symbol

Paper: PMC4193780
